Gene lists read by software from the paper's tables and supplementary files (Rummagene). Names were converted to human gene symbols, whatever the organism studied; row order is not kept.

Genes (58): ACSL4, ASCC3, BCLAF1, BRCC3, CBARP, CHRNE, CLDN1, CMTM6, COL8A1, COQ10B, DUOX2, DUSP2, ETV1, FGF2, FXYD7, GAA, GFPT2, GPN3, HPGDS, HSPA9, ID2, IDE, INSIG1, ITIH5, KCNB1, KDSR, LIF, LMO3, LRP2, MAP2K3, MSX2, NR4A2, OR1E1, OSM, PDGFD, PPP4R3A, PRELID3B, PTGER4, REEP1, RHD, S100A3, SAR1B, SAT1, SERPINB2, SLC43A3, SLC6A6, SLC7A4, SOX9, SRSF3, TCHH, TDG, TEF, TGFA, TMX4, TOPORS, UAP1, USP16, USP2
Column: ACEL-25-e70304-s001.pdf-337-EDA2R

Genes (58): ACVRL1, AGTR1, ARAP3, ARMCX6, BAALC, CETP, CHST1, CHTOP, CLEC3B, DCHS1, DGKZ, DRICH1, DYSF, ELP6, EML3, FAHD2A, GFOD2, GNA14, GRAP, LHX6, MAPK11, MED28, MORC2, MSANTD2, MSI1, NOL9, NT5E, OLFML2B, P3H1, PLK2, POLDIP3, PPP2R2A, PRMT2, PRRG3, RALYL, RBM4, RNF144A, ROBO4, RSRP1, SAMD14, SCARF1, SEC61A2, SH2B1, SH2D3C, SIPA1, SIRT3, SLC13A2, STARD3, TIAL1, TIE1, TNN, TRIM52, TSPAN32, TSPAN7, VAMP5, WRNIP1, ZCCHC8, ZNF652
Column: ACEL-25-e70304-s001.pdf-337-ZNF549

Genes (36): ABTB2, ADAMTSL2, ALPL, ANK3, ARF4, ARFGAP3, BHLHE40, C5AR1, CA9, CAMK1D, CAPN2, CCNC, CEP70, COQ7, DHCR7, GADD45A, HDGF, HSPA13, IDS, KCND3, LITAF, PGM3, PHLDA2, PIGP, PRKAR2A, RAB3A, RECQL, RHOQ, RNMT, RSU1, SEC31A, SLC6A3, ST3GAL1, TREM1, YRDC, ZNF184
Column: ACEL-25-e70304-s001.pdf-338-ADRA1B

Genes (36): ANKRA2, B4GALNT1, BLMH, CAV1, CCL16, CDH5, CNOT2, COL5A3, COPS5, DBF4B, EXD3, GIT1, HDAC7, HRH1, ITGA2B, LEPR, LIPG, LUC7L3, MARCKSL1, MFNG, MMP15, NAALADL1, NISCH, PPCDC, PRMT7, RBM4B, SPG7, SPINK1, TGFB1I1, TMEM39B, TNPO3, TRIOBP, WDR76, ZNF154, ZNF202, ZNF345
Column: ACEL-25-e70304-s001.pdf-338-LDB2

Paper: PMC12741043
